Paper: PMC4662488 (part 3 of 3)
Source: Rummagene, which extracts columns of genes from supplementary tables. Genes are given as human symbols even where the study used another organism, and not in the table's order.

Column: oncotarget-06-19246-s002.xlsx-COSMIC-Masternak_Venn_Lists-Unnamed_9
Caption: COSMIC genes overtargeted by upregulated miRNAs and 76 COSMIC genes overtargeted by downregulated miRNAs (**Supplementary Table S1**)
Genes (381): PMS2, ITK, ETV5, HOXA13, TFPT, RANBP17, CREBBP, TLX1, CLTC, CEBPA, GNAQ, NUTM1, ARID1A, FOXO4, PDCD1LG2, BRIP1, IL7R, PTPRC, PPFIBP1, PER1, AFDN, PAX3, TFG, FUS, REL, RAD51B, LIFR, TSC2, ATIC, SSX2, LMO2, MEN1, DNMT3A, ARHGAP26, STAG2, NCOA1, ACKR3, FCGR2B, CHIC2, SOX2, ZNF521, NUTM2B, RUNX1, MLF1, RPL10, MNX1, NAB2, THRAP3, DDX6, MTCP1, CNOT3, PHOX2B, PRF1, CAMTA1, PATZ1, PALB2, LCK, CCDC6, TCF3, TRD, NCOA2, EBF1, BCL3, KDM5C, NTRK3, PRDM16, MRTFA, ZCCHC8, MAX, KIT, HOXD11, USP6, CD79B, DNM2, DEK, NIN, CBL, FIP1L1, RABEP1, GATA2, ELK4, POT1, CDK12, NSD3, HIP1, PCM1, FANCE, KMT2A, NSD2, TCF12, ZNF331, CUX1, NFATC2, BTG1, RECQL4, WRN, ZMYM2, XPC, ABI1, FOXL2, TFE3, BCL6, LPP, TNFRSF17, DDB2, ALK, COL1A1, ETV6, LMNA, GPC3, CDKN2C, EXT1, DDX5, TET1, KNL1, PTPN11, BCL7A, KMT2C, CBLC, PRCC, KCNJ5, EXT2, EIF4A2, TRB, ERCC2, SLC45A3, MECOM, EPS15, STK11, TSHR, CD74, ARID2, SMARCB1, TPM4, AMER1, EML4, CARD11, MAP2K4, FH, SDC4, HSP90AB1, NUTM2A, RUNX1T1, SYK, KTN1, CRTC1, MALT1, MYO5A, SF3B1, BRD4, ZBTB16, WIF1, FOXO3, FAS, PPP2R1A, CLTCL1, TAL1, CRLF2, WWTR1, CEP89, CALR, NF2, MLLT6, AXIN1, MSH6, KDM5A, ASPSCR1, SSX4, TRIM24, PTCH1, U2AF1, ALDH2, JUN, FGFR1, GPHN, PLCG1, NFIB, CDH11, SPECC1, RARA, NRG1, RAF1, PSIP1, SLC34A2, MLLT11, FSTL3, TRAF7, ACSL6, SMARCA4, ASXL1, ERCC5, CLP1, RAP1GDS1, NUP98, HOXC13, NDRG1, RALGDS, WAS, FANCA, PAX7, JAK2, BRCA2, CHEK2, FHIT, ZRSR2, CEP43, JAK3, RPL22, HNRNPA2B1, TERT, ARHGEF12, NT5C2, FNBP1, MYD88, NUMA1, CCNB1IP1, WT1, LSM14A, BIRC3, PDE4DIP, SETD2, TAF15, FCRL4, CNBP, P2RY8, GNA11, MLH1, LMO1, BAP1, HOXC11, CDX2, IL6ST, KLF6, LASP1, ELN, KDM6A, BCL11B, VHL, HNF1A, STAT3, HOXA9, CREB3L2, EIF3E, EGFR, ERBB2, TRA, MUTYH, H3C2, CDC73, PBX1, AFF3, KDR, NFKB2, CHCHD7, SRSF3, NKX2-1, FANCC, SDHB, UBR5, CRTC3, OLIG2, NR4A3, TPM3, KDSR, PAX8, RBM15, RHOH, STAT5B, PML, TAL2, FEV, DUX4, SBDS, TPR, COX6C, RNF43, CREB1, FANCD2, NACA, AKT1, TNFRSF14, TENT5C, XPA, SETBP1, ATM, ETV4, FANCG, CD79A, GOLGA5, LYL1, MLLT3, RMI2, KLK2, ROS1, ERG, VTI1A, ACSL3, SDHAF2, ARNT, OMD, DDIT3, ERC1, IL2, APC, CLIP1, MSH2, KAT6A, IL21R, COL2A1, MAP2K2, MYCL, BCL10, BLM, AKAP9, PIK3CA, SDHC, BUB1B, TOP1, H4C9, MAF, ECT2L, KAT6B, MLLT1, MDM4, DDX10, EZR, PTPRB, CIITA, CTNNB1, MAML2, NTRK1, CHN1, STAT6, FLT3, AKT2, IGK, TRIM27, ERCC3, CSF3R, SFPQ, JAZF1, HLA-A, CD274, CREB3L1, TCL1A, DAXX, SEPTIN5, ZNF384, MSN, SMO, ATP2B3, GATA1, HSP90AA1, FGFR2, PMS1, NUP214, TFEB, SDHD, POU2AF1, SS18L1, IGL, DCTN1, SNX29, CIC, MAFB, PDGFRA, TRIP11, NSD1, FBXO11, PWWP2A, FOXO1, RNF213, RPL5, PRRX1, SSX1, WDCP, TP53, CCND3, AFF1, ETV1, PAX5

Column: oncotarget-06-19246-s002.xlsx-COSMIC-Masternak_Venn_Lists-Unnamed_10
Caption: COSMIC genes overtargeted by upregulated miRNAs and 76 COSMIC genes overtargeted by downregulated miRNAs (**Supplementary Table S1**)
Genes (1914): PRRG3, NPEPL1, PKN2, LIPT2, HOXC4, BLOC1S5, ALG3, CD276, XPOT, GABRE, TMPPE, NEMP1, KPNA2, MYBBP1A, ZNFX1, TAF5L, GRHL3, BAK1, TMEM41B, AACS, MEX3C, SEL1L3, IGF2BP2, SNRPC, RETREG3, MAP3K13, ETF1, E2F5, ELFN2, STOX2, MEIS1, LIMD1, GHSR, SPECC1L, LRFN2, RASL10B, ARK2C, SEC16B, EED, DDX52, HSPA13, GATM, PPID, RPL9, RGS20, GPR157, DTX2, AKAP12, SLC26A9, RAB27B, HPGD, RNF6, PCYT1B, UBAP2, CYB561D1, A2M, CLDND1, SLC6A9, PPP1R2, EPHA2, TBC1D20, RPUSD2, HNRNPM, TIMCC, IL10, LARP1, MRS2, LSM11, P2RY1, RBM14, CHSY3, GATA4, PANK3, RND3, ACSL1, LAPTM4B, COQ2, ENTPD7, VPS26B, SESN1, FBXO3, ZFP36L2, TSPAN18, PLOD2, EHD1, CTDNEP1, UTRN, TRPC6, NT5E, SLC30A4, AFAP1L2, INTU, PACS2, BRD1, MTSS2, EPHA4, SLC38A1, WNT9A, GNG5, UHRF2, NSG1, TGDS, SH3RF3, ABCC5, CPEB2, MFAP3L, CHD5, TBC1D2B, EI24, KCTD20, ARFGAP1, REV1, FRMPD1, DCUN1D2, KCTD14, CYRIA, COL19A1, RFX2, SOX17, COIL, GNA12, RUBCNL, MKRN3, ZBTB38, GRIK2, CLP1, MTM1, PTPN21, GRIN2B, IFNAR2, SKP2, NSMAF, ASPN, MFSD11, LEPROTL1, TARS1, BIRC6, PRSS22, NDUFAF3, CCDC93, RESF1, MYCBP, SEC22C, CTNS, POLR3E, DOCK7, XPR1, SETD7, BBX, DGKZ, DLGAP1, CNTRL, ATAT1, ZDHHC7, STAB2, SCD, ZBTB7C, RPRD2, KMT5C, CYSLTR1, ABCC4, KMT2C, TSC22D2, ABCD2, ADARB1, ZBTB39, DUSP7, TBC1D13, TMEM86A, COL9A1, TSPYL4, RIF1, PHF14, TTPAL, L1CAM, KCNC1, SNX10, HGF, SNX1, LRP3, TTLL4, BZW2, AZIN1, BFAR, FOXO3, RPS24, DDX19B, AEN, TAB2, IKBKE, ZNF746, PRELP, JDP2, INPP4A, ALDH7A1, TGFBR3, RAB32, CAMSAP1, FGD6, SOCS3, NGF, TADA2B, ARID3C, TMEM87B, ARL6IP6, GPSM1, STX16, CECR2, KLF10, MOB1A, LHX9, DPY19L1, RBM12, ZNF362, ATAD2B, CCNK, LMBR1L, TRPM6, MED13L, SLC30A7, ZNF473, NADK, DNAL1, B3GNT7, CHKA, CEP120, CARMIL1, NAGPA, CASP7, PDSS1, MPP7, PPP2R2A, MYO5B, AHNAK, NUDT4, THBS1, ELOVL4, PLXNA4, FYB2, SCRT2, IGSF1, FLVCR2, ANO4, BLOC1S2, ARL4C, ZIC2, ADO, MARS2, RAB30, VANGL2, TECPR2, ZBTB18, RIMBP2, HSF2, GYS1, ATXN2L, PAK1, FKBP3, MAP1B, EEA1, RAB3IP, DZIP1, RASAL2, WNT9B, PSMD13, MMP14, UBE4B, ERC2, GPR137, ZNF35, GPR75-ASB3, KCNC3, RABGEF1, EXPH5, CPSF4, TLCD3A, VSNL1, TNFRSF11A, GRAMD2A, C9orf72, ADAM12, CDC25B, SETD5, GDF2, CDK2AP1, ZFYVE26, ZNF516, RPUSD3, JARID2, CAMKV, ZNF354A, ZNF275, VASH2, RNF2, PRLR, DUSP16, PRR14L, XK, GGA3, PNN, ASCC3, SIK3, PARP1, XKR8, TRIM41, KRT18, ALDH6A1, SEC23IP, CCNY, ATP7B, TMEM64, GALNT2, STARD13, PREB, PTPRO, HSPB7, ANXA11, ERGIC1, RAB3GAP2, CDC34, EIF2S2, SNX33, BNC2, NELFCD, PGM2L1, PURG, ABCC10, MFSD6, FRRS1, ZFC3H1, SACK1F, GSK3B, URB2, PLCB1, CASP9, OXR1, MAEA, ZDHHC20, ELOVL5, RASGRP1, NOD2, COASY, HOXD1, NAV3, ATG16L1, PCDH18, MRPS16, NACC2, TRANK1, RALB, RIOK3, BNIP3L, BLTP3A, KCTD17, SREBF2, PRKAA2, ITPRID2, NAB1, ZC3HAV1L, CNOT9, TRPS1, MAP3K12, CTTNBP2NL, TSPAN33, EFNA3, BAG2, ELP1, INSIG2, TRDN, DUSP1, NTN1, BEAN1, AKAP6, HMOX1, DBF4, ATP2A2, PLAGL2, MYO1E, SOX13, GMNC, ENC1, GUCY2D, GDI1, TXLNA, SCN4B, FRZB, PRMT2IP, STARD3, KCNA4, TNXB, NR4A1, EPC2, UHRF1, TGFBRAP1, CRYBG3, PECAM1, REEP3, TMPRSS11F, WIPI2, PRKCI, SPRED3, GPS1, HYOU1, USP32, SEC61A2, EDEM3, NOL4L, EP400, UBN1, MSR1, TAF9B, DGCR2, TAF5, KPNA1, TAF13, DUSP9, CEP350, KSR1, NUP58, RBMS2, NRTN, KATNAL1, SLC8A2, TRIB1, HIF3A, THRSP, HSP90AA1, METAP2, POLR3G, ACOT11, SUCLG2, PTP4A1, ITPRIP, BHLHE40, RNF20, FHIP1A, ACAP2, MAPRE3, HIPK2, PALD1, SLC38A9, IDE, KCNK1, SLC5A6, SFSWAP, PELI1, FAM199X, MT-CO1, SLC30A1, B3GAT3, CHD4, ADRB1, STIMATE-MUSTN1, NDST2, SLC25A30, RABGAP1L, RRN3, BID, PAG1, ZNF322, USP45, SLC16A9, NIPAL4, PRSS35, HABP4, TBX22, ANGPTL2, C8orf58, GBF1, ZBTB7A, TASP1, CHAC1, GPN1, LCOR, GRSF1, NIPAL2, MAZ, C9orf40, SLC35A5, SLC4A7, CYB561, ZNF703, ANAPC5, MAN1B1, CPED1, CCNE2, CEP170, STT3B, USP10, RAB40C, SMARCC1, DMRT3, VAMP3, DERL1, HDAC9, NCK2, PGCKA1, MAL, LIPM, KCNQ2, BEND4, BRWD1, CELSR1, SLC25A37, RGS8, PRUNE2, SSR3, PIK3CD, DLGAP4, SLC25A24, SYT2, KXD1, TRPM7, ADGRA3, FRMD4B, BTBD10, ATP8B2, MGME1, ZNF879, P4HA2, SEC14L1, SLC5A11, RAPH1, ERO1B, MBTPS2, RNPS1, LCORL, ESCO1, PPM1E, C3, PXDN, USP2, POGLUT3, NEDD4L, LDB3, RASGRF2, TRIB2, FLVCR1, LIPH, TBX5, FNDC3A, KLHL6, ABHD2, ARHGAP26, ATP1A2, KLF9, UBE2J1, PPP2CB, SMAD1, PPAN, PTPA, ARMC8, TOR1AIP2, SRSF7, ARHGEF15, RPL30, DLST, CMTM6, MKNK2, NKAIN2, SLC52A3, LIG3, NAP1L5, EAF1, LYN, LAMA3, RBM38, UBAC1, VPS33A, SLC9D1, DENND11, L2HGDH, EPHB2, C1QBP, ITGA8, KHSRP, FGF20, MTA1, IGF2BP3, YTHDC2, CDC25A, OVOL2, CDKN1B, MPDZ, MAPK6, DPYSL2, CTDSP2, ZMAT1, ITGA4, TUBGCP3, ADAMTS5, SLC22A23, SCN2A, PHF8, EPHA5, CA9, SPINDOC, NKAPD1, DNAJA4, AGPAT5, DPF2, PPARGC1A, LACC1, DAGLA, MYBL2, SIRAL2, TXNL1, KLF8, FASN, B4GALT1, RIMOC1, MEIS3, MSANTD1, GREB1L, BPGM, MAP4K3, LHX8, R3HDM1, NUAK2, NSMCE2, PCK1, ZNF598, IL6, SNX2, FREM2, CSGALNACT1, RUFY3, RAG1, PARP11, ERI1, B4GALT4, SCN5A, STXBP5, NLK, MEX3D, STARD3NL, CTIF, FAM13C, ADAM11, ACTA1, DEXI, GPR150, PTPN13, CHSY1, COPS6, PSMD11, SCN9A, DYRK1A, TUT1, CELSR3, NID1, SNAI2, CAT, ZCCHC3, BLOC1S6, CCNT2, NPEPPS, CHORDC1, RUNDC3B, APBA1, AMER3, ARID3B, TMOD2, TMED7, GHR, NKX3-2, ZNF573, MFHAS1, HS2ST1, HIVEP1, SLC67A2, EIF4G2, ARL4A, SNAP23, EGR2, GNAL, HMGN2, BICD2, ALS2, DRD1, MTUS1, ERMAP, INPP5A, CTDSPL, ARL4D, NUP210, RHOU, VAMP7, KALRN, WDR44, AP1S1, IGSF3, KCNJ12, TCIM, ATOSB, RBBP7, RNF170, DMD, DENND2C, B3GNT5, CFL2, FAM43A, LPAR3, GPAT4, DGAT1, KPNA6, ZNF202, PLCXD2, OCLN, IL1A, DNAJC1, SF3B2, CREBL2, DMAC2, ATG5, CLEC14A, THOC2, DUSP4, UBE3C, COX7A2L, DMTN, FAM110B, CNTN4, DDR2, SATB1, SLC7A10, USP24, ESRRB, PLPP6, PPP1R15B, ZBTB41, AP1S3, DUSP10, ZNF233, ZNF583, WDR33, SV2B, CAMTA2, DYRK2, CCDC28A, GATA6, DUSP22, CTSC, ALDH5A1, COL22A1, PXYLP1, AKAP10, SIRAL1, SLC1A4, KLF14, CAPN5, BZW1, PTPN2, PNRC1, ADAM9, GPR137B, SPATA13, PLD5, AP3S1, ZNF689, IGDCC3, POLR3D, TIMM17B, FOXB1, CCNG1, GTF2E2, PPM1B, CACNA1E, ADAT1, GARRE1, PRR5L, CHL1, PRICKLE3, UFM1, PIP4K2A, GTF2I, SLC7A1, RGS16, DCUN1D3, ASXL3, STX17, DLC1, PPP2R3A, CPM, RCN1, LMX1A, SPRY2, FBXL19, BACH1, USP3, STRADB, GIPC1, DDX19A, CHST12, TRPC7, TET3, ZYG11B, STYX, STX2, RASA2, APCDD1, CGNL1, RBM3, RRP1B, RPRD1A, DOC2A, GPR146, PFKP, AMMECR1L, AGO3, ETNK2, RPS4X, FARP1, TLCD4, CDH22, PPARA, DMP1, PLEKHO2, PPAT, SLC5A9, RACGAP1, PGM1, TRAPPC14, ARL5A, SLC22A5, SURF4, SLC10A6, GRID2IP, RSF1, FBXO45, HK2, FUT4, BLTP3B, TCERG1, NCEH1, PPTC7, SFXN1, PMAIP1, TTC13, IMPG2, ST3GAL1, ATL2, YPEL2, QKI, ZNF644, CYP46A1, MTF2, NIPBL, ZNF207, GCNT2, SULF2, HDIP1, IRX4, VSTM5, ANKRD49, SLC10A7, TET1, CCDC97, SUV39H2, NOLC1, POU4F1, RELL1, CRTAP, CLCC1, LYVE1, BRD10, CCDC117, CAPN3, SBNO1, USP48, GOLGA7, AVEN, TASOR, UBAP2L, PHC3, SERF2, PI4K2B, BRWD3, STX3, KLHDC8B, GPATCH2, NATD1, CCDC148, PARP16, GPT2, ZNF668, TEX261, GRM3, UBN2, BAZ1A, NTNG1, CEP152, ZDHHC17, USP37, GMDS, NYNRIN, PHIP, CPA4, NAGK, LINGO1, CYTH2, TRPC3, STK33, USP38, PGRMC1, ZBTB6, CPNE5, CDC42, ZDHHC6, CHD1, CERCAM, ACTC1, NAP1L1, CHRD, EGLN2, IGLON5, MYO9A, BCL2L11, MATR3, MTX2, LSM12, IP6K3, RASSF4, UXT, SMUG1, ORC2, ICOS, E2F2, KLHL15, CHST3, IDS, ARHGEF7, KANSL3, CMC4, DCTN4, BCL2L1, ARHGAP28, HNRNPU, RBM19, WNT1, IGF2R, COL27A1, FGD1, MED28, KCTD8, DIDO1, CHD9, DENND10, OSBPL2, PAWR, PTPN9, TMEM165, CD46, STK39, RNF220, FA2H, KIFAP3, FZD3, KLHL42, LBR, SCN1A, MYO1F, SMIM3, YPEL1, RBFOX1, TBC1D10B, LYST, CD69, USP47, TBC1D4, UNC5D, IER5, MTX3, EIF2AK3, THAP12, STAC2, STK17B, MEX3B, COTL1, SLC25A27, NFATC2IP, CA2, PDE4B, TRO, IFNLR1, RRAGD, DEPDC1, TMEM131L, LTA4H, BTBD3, LRFN4, ARHGEF5, UQCRC1, ADAM17, CCNB1, MTPAP, E2F6, SLC6A3, IKZF4, EEF1A1, MBNL2, CUL2, RAB11FIP1, USP49, CASKIN1, TMEM45A, CRB2, KREMEN1, KCNJ6, UNC45A, FGF5, JPH4, ABCA1, NUDT11, STARD5, SAP30BP, PTGS2, FBXL12, SPIRE1, ZNF512B, RNF7, MCF2L, KIAA0930, UFL1, DUSP2, MAPK11, SLC38A2, LRRC3, ITGB3, ZNF264, SH3RF1, IPMK, ERLIN2, LYSMD3, TUSC3, IL1RAPL2, SLC30A10, SYNGR3, TEAD4, GNG10, SEMA4F, FAF2, DRAM1, PHPT1, FAF1, SEC14L2, MECP2, DOCK4, PBXIP1, ZNF710, MAT2A, CCNL2, RAB8A, SBF1, KCNQ4, TNKS2, MT-ND5, ASB4, EML1, NKD1, ADAMTS19, SFMBT1, NCOA6, RPL39, FASLG, TRAPPC1, KLHL12, HIC1, FBXO32, HOXA5, ZCCHC24, KLK10, SLC25A23, AHCY, FRS2, REEP1, LONRF3, PTPDC1, PUS10, CD2AP, COL4A6, ADAMTS14, ITPK1, RALA, SACS, CAMK2D, PLXNA2, ACER2, MTPN, GNPTAB, UBR1, RAP1B, SLC31A1, ALDOA, PSORS1C2, AIFM1, TNFRSF21, MAN1A2, ATXN7L3B, FNDC3B, ZNF608, GPSM2, ARNT2, MT-ND2, SMAP1, CLUH, THBS2, MTMR1, NLE1, LDLR, ACVR1B, RIPPLY3, TTPA, ABCB9, EIF2S3, H4C14, NAP1L3, SLC9A8, ERO1A, PIP4K2B, SESN2, AMMECR1, ACBD5, ISLR, EZH1, HNRNPDL, CRADD, HOXB1, NKX2-5, MGA, GPR63, EIF4A1, PPP3CA, BAZ1B, RSPRY1, GZF1, RASSF9, CCAR1, LRRC58, RANBP10, MIER2, EGLN3, BRMS1L, DAB1, NEFL, MAP3K2, HUWE1, MAB21L1, ATPAF1, DSTYK, BEGAIN, GPALPP1, PCNT, PHETA1, PSAP, CDKL2, SLC25A18, PEX11B, COL1A2, IL2RA, CARM1, RDH10, ABCB7, CYTIP, WDR7, SLC35C1, MCM3AP, KLHL23, ACADM, ENAH, LYPLA1, FAM135A, SALL3, TNIK, MOV10, VANGL1, SLC25A20, SLC35B4, TNRC6A, SEC24C, RAB22A, GALNT10, INSR, FIGNL2, CTNND2, KAT2B, LGALSL, SEMA6B, APBB3, ACTN1, DRC9, DIS3, MOB3B, TBC1D30, NUS1, BIN3, DARS2, COL15A1, ARPP21, GID4, APOO, MADD, TSPAN3, CAPRIN2, HIPK1, ELAC2, CDKN1A, SNX16, P4HA1, PPARGC1B, LIN28A, SMAD6, F3, TGFB1I1, DERL2, ADAMTS8, KLHDC2, PON2, TCP11L2, STC2, ATF2, DPH3, HCCS, SOCS6, VGLL3, EIF4A3, SEC23A, CACNA1G, A1CF, GABRA6, CS, SERP1, SEMA4C, PHF20L1, CLINT1, ZNF106, BNC1, GREB1, SAFB, OMG, STK40, SLK, BAX, ZNF697, PRPF8, HERC3, RPS27A, ARID3A, MAST4, SKIL, KIF16B, SUCLA2, SLC35F4, TMED2, ZNF780B, POU2F1, USB1, ASNS, DPP3, ZSCAN29, ADRB3, GAPVD1, MIEF1, MCM3, CASP2, TAB3, ZBTB16, ARCN1, MDN1, EDNRA, CCNB2, MYCL, MAP3K1, TUSC2, TMEM41A, PITX1, TPRG1L, DDX17, MTTP, GNL3, NR3C2, MAP9, NID2, RASGEF1A, HARS1, GPC4, MBOAT1, RECK, PPP3R1, PBX3, PCDH19, RICTOR, EPHA3, NWD2, SLC44A1, FRAT2, CALB2, ERLIN1, BMERB1, FNIP1, SIRT1, SNX5, GGNBP2, TRIM65, RAPGEF4, ENTPD4, DAD1, DCPH1, DHX9, RASGRP3, PLEKHG6, EFHD2, CEBPD, SLC2A12, ARAP2, LTN1, MIOS, PITPNM3, RFX3, KIAA1549L, RFX6, ZNF148, BTBD9, AAK1, TIA1, HAO1, PRKCQ, OTUB2, PTPRU, UBE2QL1, EVI2A, ABR, LACTB2, OGG1, PHAF1, MNT, PHLDB2, DHX30, ENTREP2, RANBP9, SMAD7, PIK3IP1, ZFP36L1, TEAD3, SLC16A14, MTERF4, NMRK2, GALR1, RPS6KB2, TMEM106B, MAST3, OGA, ZNF770, PAPOLA, DCAF15, ANKRD13C, PRPF40A, PCGF5, FEM1B, DDI2, HBEGF, HAS2, MLXIP, MT-CO3, TFAP2E, PPP2R5A, USP28, LNPEP, ARHGEF26, MOB4, RARB, CEP164, RDH14, TRIM67, MICAL1, MARF1, RLF, DHX36, SLC9A9, TCP11L1, CRY2, MTCH2, OTUB1, CCSER2, NUMBL, SYT7, LRIG1, ZNF780A, SLC9A4, SLC35A4, CBX2, OVOL1, MMP11, LARGE1, MGLL, ZMAT4, GADD45GIP1, COL13A1, RAB31, TNFRSF1B, CCL3L3, ATP2B1, COL9A3, SOBP, REEP4, USP15, NCAM1, STARD7, SPOCK2, MRPS2, GDAP2, MIMS2, DDIT4, LEPR, FAP, GALNT4, PEAK1, OXA1L, RAB36, PPP3CB, RRAS2, TSPAN2, CTHRC1, RTCB, FXR1, MARK1, DUSP18, POLA1, MAP7, STAC, RASSF10, OSTF1, RAB8B, ZNF25, KLHL28, CLDN12, RNF145, SYNPO2, SDK1, AJAP1, RAB18, PSD3, ZNF506, CHD7, SLC35D3, ZC3H18, SSX2IP, PRPS2, SCYL3, GLDC, PLA2G3, BAHD1, DCLRE1C, PPP1R14C, SLC25A12, BRAP, SNAI1, COL4A5, SLC16A6, MATCAP1, CDCA7, ADM, TRABD, PFKFB2, TRAF1, RNF122, PKD2, TMEM121, KCNN3, WDR37, PER2, F2R, SLC36A1, GPR45, PNOC, ATXN1, ATP8B1, STOML1, LRRC17, HOOK1, SCN11A, ST8SIA4, PDP2, ARID4B, APBB2, ATG4B, SPTBN1, ADAMTS15, ASPM, PEDS1, RCBTB1, DOCK1, CXCR4, HAUS8, CAV2, NME6, TRPV6, EXTL2, SLC4A4, RAVER2, PEG10, DRAXIN, ANKHD1, ME1, KCTD21, IGF2BP1, MIA3, SRP19, LIX1L, KLRC4, SPATA2, COL11A1, SENP5, TRHDE, INPP5D, NPHP3, ACSL4, SOCS7, ADAM22, CEP97, DOT1L, HSPA5, TNFSF9, ADAMTS20, BIRC5, KCTD5, GLI2, SUCO, FIGN, CHMP3, MPV17, CLASP2, MCL1, FRMD5, OLR1, AGO1, POU4F2, PROSER1, ANKRD52, COL4A2, ITGA3, PFKFB3, NAA30, RWDD4, EGR3, HTRA3, FNIP2, GRHL2, ITSN1, MAP4K4, TMTC3, NCS1, PFN2, CADPS, ARHGEF3, SLC35D2, KCTD3, SLC7A6, GDPD1, RBBP5, TRIO, NRG3, UNKL, KIF1B, SCP2, GUCY2C, CILK1, ECT2, MYORG, COL3A1, GNB5, PPP4R1, KLHL24, CYP24A1, TMC7, IL13, CCR7, NEK3, H1-3, RPS6KA2, CNOT12, KIFC2, MT-ATP6, COMMD8, AP1B1, PRR14, MSL3, LBH, NRBF2, CA13, MIGA2, GALNT1, DKK3, RPGR, DEPDC1B, ADIPOR2, PIAS2, TEX9, TMEM143, RGS6, DMWD, SLC17A2, NFE2L3, RLIM, DNAJC13, SAMTOR, B3GAT1, CEP76, SLC12A9, VSIG10, UBE2G1, PRRT2, SNX30, PDCL, RABL6, MAP3K5, HDAC5, YOD1, SAMD8, FHIP2B, CRIM1, MYBPC1, FOXJ3, ZNF655, LMLN, ARSB, SEC22A, GTF3C2, NCOA3, TNRC6C, LPGAT1, NUP153, PWWP3B, ACIN1, ERCC6, CD86, KLHL31, UBXN4, CSTF2, PPP1R12A, THOC5, TBC1D32, GALE, ZNF652, LRRC20, UBE2E2, TMEFF1, CFI, TANK, RAB13, NCBP1, RHEBL1, COL24A1, PRKCD, ACTL8, ZC3H3, CBY1, MAFG, TRA2B, GAD2, EOGT, PRTG, RNF13, STC1, ZNF410, ERMP1, GRPEL2, LIF, KDM6B, CCDC71L, INTS2, INTS6L, THAP2, NXPE3, FZD2, TNIP1, DDB1, KCNA6, ARHGEF18, HEPHL1, HAND1, POM121, SRGAP1, GSR, RAD23B, MAT2B, SH3GL2, MCFD2, SLC11A2, RAB11FIP4, PKIA, PHOX2A, ZKSCAN8, ULK2, PCLAF, COL14A1, PRPF38B, NKIRAS2, GNPDA1, KIF3A, P2RX1, SEMA6D, BRPF1, GOLT1B, SUB1, MAPK8IP1, SEC31A, SLITRK2, NAPEPLD, ADRA1D, SOX4, COL10A1, PIK3R2, AHCTF1, ADAMTS6, CPD, GPR156, NECAP1, PON1, PLD3, MGAT4A, SLC60A1, AGL, TMEM181, KCNJ11, EDRF1, DENND4A, TP53INP1, GNAO1, TARBP2, GCH1, ZNF462, IFI16, ZBTB5, DCX, COL5A2, NME4, SIK1, RELCH, PHACTR2, BOD1, GANAB, PPP1CC, IGF2, GRB10, DHX57, OSTM1, EFCAB14, PRR4, TOR1B, BECN1, COPS7B, LOXL2, FRMD6, UBE2O, PMP22, EIF3C, TPPP, BCAP29, TMX4, SGTB, ZNF784, RPS6KA6, EYA2, CSNK1G1, REST, YTHDF3, RHOA, CDC14B, RORC, SLC1A1, ADAMTS12, MSTN, RNF44, PIEZO2, TPP1, SIX1, BTG2, ADRB2, POLQ, SCAMP2, EDN1, LHX5, UCP3, CSF1, MINPP1, FBXO34, ARSJ, TMEM65, GIGYF2, G3BP2, RGS17, PHF3, ZSWIM5, OXTR, PGR, RTN4R, KIF21B, PDCD10, SLC38A7, TMED5, LGR4, CNOT11, HECTD3, KCTD10, CAP1, ATRNL1, PLEKHH1, NKX2-2, GOLGA4, TRAM2, WWP2, ATP10A, CACFD1, FGF4, PCDHB8, DVL3, HMMR, PPP2R1B, MSMO1, CPSF2, FOXD1, PPP1R18, TKT, WNT7B, ATP8B4, SCAMP1, KDM3A, SACM1L, HCRTR2, ATP11C, SEMA4G, ANKRD63, SUPT5H, FAM81A, PLA2G15, SLC66A1, RASD1, TMEM26, ECPAS, C3orf52, SLC10A4, B3GALT1, UBFD1, CPOX, PLPP5, IQCB1, KIAA2013, SLC20A1, H1-0, BDP1, TRIM28, GRK3, PPRC1, FKBP7, NPSR1, TTBK1, EPB41L4B, PXK, SLC16A10, ARHGAP32, TTLL7, COL4A3, RRM2, RRAD, UBE2K, TXNDC5, S100A1, FYN, CD200R1, TSPYL5, SLC17A5, ABHD5, PALM3, CACNA1C, MTFMT, RAB38, NUP205, ADRA2A, G6PC3, CAPZA1, KCNJ15, UNC5A, SLC9A2, CD200, RNF34, CPNE8, ACVR1C, NCALD, PRDX3, CASP3, EPG5, MED8, H2BC18, CEP170B, GALC, PKNOX2, ALPK3, PIGA, SENP2, NEXMIF, BSN, KATNBL1, SDAD1, SBK1, ADSL, CLRN1, SHOC2, NUP155, TAF4B, PSMD7, RFTN2, PANX2, OSMR
